Paper: PMC6202521
Source: Rummagene, which extracts columns of genes from supplementary tables. Genes are given as human symbols even where the study used another organism, and not in the table's order.

Column: ol-16-05-6407.nxml--Gene_symbol
Caption: the Survival R package, the screening condition was P<0.01, and 14 genes were obtained (**Table VI**)  Single factor Cox analysisQRFPCSTAELF5GRHL2CCDC89S100A3S100A16TDRD1SMOCALML5SCG5TAF1DSOD1KRTAP2-3
Genes (10): CATSPERT, CCDC8, COX7A1, LCAT, LYPD8, MUC1, NAALADL1, NKAPL, USP44, ZNF728

Column: ol-16-05-6407.nxml--Gene
Genes (14): CALML5, CCDC89, CSTA, ELF5, GRHL2, KRTAP2-3, QRFP, S100A16, S100A3, SCG5, SMO, SOD1, TAF1D, TDRD1
